Paper: PMC6786955
Gene lists read by software from the paper's tables and supplementary files (Rummagene). Names were converted to human gene symbols, whatever the organism studied; row order is not kept.

Column: v1.xml-Table_2-Gene_Nearest_Gene
Genes (5): ABCG1, BCL9L, PLCH1, PROC, SBNO2
